Paper: PMC2695987
Gene lists read by software from the paper's tables and supplementary files (Rummagene). Names were converted to human gene symbols, whatever the organism studied; row order is not kept.

Column: v1.xml-Table_1-Gene
Genes (13): AIPL1, CEP290, CRB1, CRX, GUCY2D, IMPDH1, LCA5, LRAT, RD3, RDH12, RPE65, RPGRIP1, TULP1

Column: v1.xml-Table_3-Gene
Genes (5): CRB1, GUCY2D, RPE65, RPGRIP1, TULP1
